Paper: PMC3262128
Gene lists read by software from the paper's tables and supplementary files (Rummagene). Names were converted to human gene symbols, whatever the organism studied; row order is not kept.

Column: mmc1.pdf-0-Unnamed_1
Caption: Document S1. Figure S1, Figure S2, Figure S3, Figure S4, Figure S5, Figure S6, Table S1, Table S2, Supplemental Experimental Procedures, and Supplemental References
Genes (44): DHX15, ACTB, PSMA4, GPN3, RPAP2, RBM10, STK38, PTBP1, TAF4, HSPA5, VIM, TCP1, SPIN1, POLR2G, WDR77, HSPA8, HSPA9, PRMT5, ELAVL1, HNRNPA1, THRAP3, RPS3, LMO7, SPINDOC, PRPF31, HNRNPA3, TRA2B, GPN1, RPS5, HNRNPH1, HNRNPK, EEF1A1, EEF1G, HNRNPL, LUC7L3, RPS7, PFKFB3, ALYREF, DDX3X, POTEE, TUBA1B, FLNA, STK38L, EIF4B

Column: mmc1.pdf-1-TAB1
Caption: Document S1. Figure S1, Figure S2, Figure S3, Figure S4, Figure S5, Figure S6, Table S1, Table S2, Supplemental Experimental Procedures, and Supplemental References
Genes (22): PPP2R1A, PRKAR2A, SYNCRIP, CCT5, SCYL2, HNRNPA2B1, SRSF7, CCT3, CCT2, EIF4A3, HNRNPAB, ODR4, SRSF3, PPM1B, PSME3, CCT6A, HNRNPC, CCT4, BCLAF1, ACIN1, NUCLEOLIN, U2AF1

Column: mmc1.pdf-2-Unnamed_1
Caption: Document S1. Figure S1, Figure S2, Figure S3, Figure S4, Figure S5, Figure S6, Table S1, Table S2, Supplemental Experimental Procedures, and Supplemental References
Genes (15): POLR2B, EEF1A2, ACTA1, RPAP2, POLR2G, POTEE, EEF1A1, SLC25A5, HSPA8, IL7R, POLR2A, ACTB, POLR2H, VCP, POLR2E

Column: mmc1.pdf-3-Unnamed_1
Caption: Document S1. Figure S1, Figure S2, Figure S3, Figure S4, Figure S5, Figure S6, Table S1, Table S2, Supplemental Experimental Procedures, and Supplemental References
Genes (22): RPAP2, ALYREF, GPN3, LMO7, HNRNPK, PPM1B, GPN1, PRPF31, EIF4A3, ELAVL1, TCP1, LUC7L3, PRKAR2A, TAB1, DDX3X, PTBP1, BCLAF1, TRA2B, RPS7, TAF4, POLR2G, CCT6A
